Paper: PMC6355942
Source: Rummagene, which extracts columns of genes from supplementary tables. Genes are given as human symbols even where the study used another organism, and not in the table's order.

Column: mmc1.docx-0-Marker; mmc1.docx-1-Biomarker
Caption: Supplementary material
Genes (10): APBA1, APC2, RUNX3, SFRP1, SFRP2, SFRP4, SFRP5, SOX7, TUBB6, WIF1
